Paper: PMC3066260
Source: Rummagene, which extracts columns of genes from supplementary tables. Genes are given as human symbols even where the study used another organism, and not in the table's order.

Column: v1.xml-Table_1-Genes
Genes (7): CACNA1G, CACNA1H, CACNA1I, HCN1, HCN2, HCN3, HCN4
